Gene lists read by software from the paper's tables and supplementary files (Rummagene). Names were converted to human gene symbols, whatever the organism studied; row order is not kept.

Genes (8): CALCA, CCL2, IL10, IL13, IL17A, IL4, IL6, TNF
Column: sciadv.adt5915_sm.pdf-0-Unnamed_0

Genes (9): CALCA, CCL2, IL10, IL13, IL17A, IL2, IL4, IL6, TNF
Column: sciadv.adt5915_sm.pdf-3-Factor

Genes (8): CALCA, CCL2, IL10, IL13, IL2, IL4, IL6, TNF
Column: sciadv.adt5915_sm.pdf-4-Unnamed_0

Paper: PMC12024688
